Paper: PMC12870367
Gene lists read by software from the paper's tables and supplementary files (Rummagene). Names were converted to human gene symbols, whatever the organism studied; row order is not kept.

Column: 40001_2025_Article_3762.nxml-Table_1-Gene
Genes (7): C11orf96, DHX40, FDPS, GAPDH, PECR, RORA, TBL1X
